Gene lists read by software from the paper's tables and supplementary files (Rummagene). Names were converted to human gene symbols, whatever the organism studied; row order is not kept.

Genes (12): PFKFB3 ACO1 IDH1 ACO2 ENO1 PGK1 DLST MDH1 PFKM IDH2 TPI1 OGDH
Column: pnas.2504785122.sd03.xlsx-Dataset_S3A-Unnamed_9

Paper: PMC12415286
